Paper: PMC7468554
Source: Rummagene, which extracts columns of genes from supplementary tables. Genes are given as human symbols even where the study used another organism, and not in the table's order.

Column: BJR-9-501.nxml--Gene_symbol; BJR-9-501.nxml--ENSG_ID
Caption: their high connectivity to the significant pathways in the green module (Figure 6b and **Table I**)  Hub genes in rheumatoid arthritis-related modulesENSG00000095585ENSG00000010671ENSG00000167286ENSG00000010610ENSG00000147168ENSG00000168918ENSG00000182866ENSG00000081237ENSG00000128340ENSG00000165025ENSG00000141968ENSG00000204257ENSG00000242574ENSG00000231389ENSG00000223865ENSG00000179344ENSG00000204287ENSG00000196126
Genes (18): BLNK, BTK, CD3D, CD4, HLA-DMA, HLA-DMB, HLA-DPA1, HLA-DPB1, HLA-DQB1, HLA-DRA, HLA-DRB1, IL2RG, INPP5D, LCK, PTPRC, RAC2, SYK, VAV1
